Paper: PMC9947624
Source: Rummagene, which extracts columns of genes from supplementary tables. Genes are given as human symbols even where the study used another organism, and not in the table's order.

Column: RMB2-22-e12504-s002.xlsx-Table_S2-Unnamed_1
Caption: the previously reported PCOS‐related genes were comparable between the patient and control groups (Table **S2**)  Table S2  Click here for additional data file
Genes (66): ZNRF3 LHB GYS2 CHEK2 HMGA2 GATA4 HSD17B6 YAP1 FSHR INSL3 PON1 INS IL6 IRS2 SRD5A1 AKR1C3 CYP1A1 LHCGR AMHR2 SUOX RAB5B ADIPOQ IL1A CAPN10 ZBTB16 THADA FTO RAD50 IL18 IRF1 IRS1 CYP17A1 TOX3 NEIL2 CYP21A2 ERBB3 FANCC MAPRE1 MYO10 EGFR INSR PPARG KCNA4 SRD5A2 MEP1A AR FBN3 STAR SOD2 PLGRKT DENND1A AMH ARL14EP KHDRBS3 TTC28 WWTR1 FST ERBB4 TNF CYP11A1 CYP19A1 KRR1 SHBG FSHB H6PD NCOR1
